Paper: PMC13473267
Gene lists read by software from the paper's tables and supplementary files (Rummagene). Names were converted to human gene symbols, whatever the organism studied; row order is not kept.

Column: Table2.xlsx-Table_S3-Table_S3_Cell_type_DEGs_from_integrated_dataset_ctrl_focal_non-focal_AAV_groups
Genes (2194): DCBLD2 ERAP1 LYPLA2 ASAH1 KIT MAP6 ALOX5AP ENTPD5 GDF15 ODC1 GPSM1 DCN MUC20 ESAM DTX4 MPC2 ADIRF COL5A2 SNCG SLIT3 ACAN RPL12 PEBP1 TGFA SAT1 TFCP2L1 PCNX4 FRY ANO6 ANXA1 HOOK3 GGT6 PBLD RPS11 LIMS2 DKK3 COL1A2 BMP7 HSPA12A GNG10 KNG1 FN1 OLFML2A SIGLEC1 CALCOCO1 MEI1 HACD3 LGALS9 EPS8 TNFAIP2 SIPA1 CCDC85C ARL15 JAG2 NPNT CALD1 DAB2IP FZD7 FCN3 RNF11 RIN3 ALKAL2 TMEM52B HES1 THBS2 ACSM3 TYROBP TBC1D1 DRC12 C8orf58 SSR4 LFNG SERPINA1 BMPR2 MAL2 MPST VSIG4 MUC1 RPS6KA2 GLO1 MTMR10 FLNC CDH5 PNISR CPXM1 PLCD3 ATP12A ARHGEF37 APOL1 HMGCS2 C11orf96 CDHR5 FYB1 ZKSCAN1 VIM SPRY4 WFS1 DNM1 DES CRTAC1 FIBIN EDIL3 MYLK HS3ST3B1 OLR1 GALC CLK1 PRR15L GIPC1 CLDN11 CDH6 CHI3L1 GOLM1 RPS19 PAH TNNC1 SULT1C4 CLCNKB SULT1A1 CTNNA1 SLC7A7 PIGR GNAI1 PI16 TAMALIN TMEM141 FRZB ALDH1A2 TMEM51 NR4A1 IFI30 COL25A1 GGH NPTN DDX60 CA10 APLNR IRAG1 FGL2 HINT1 PHLDA3 SPIRE1 CERS2 MCRIP2 INTS3 MAL C1S SOX18 HS6ST1 PDE3A ACSS2 UNC5B CPVL CAPG RGL3 HLX NUDT4 CHCHD10 CA2 NHLRC4 COX5A GIMAP4 TOX3 FCGR2B ACSM2B ARL4D SLC22A8 CORO2B PLIN2 SAT2 AIG1 APOM TPM4 ICAM1 LUM TMEM54 ARMH4 ADGRF1 AP1M2 SFRP1 HOXD8 SOX17 RPS15A HSPB6 EDNRA ITPKB MYOZ1 SRM SLA ATP6V0A4 WARS1 GP2 PTMA APOD OGDHL CD53 LITAF BOC TUBB2A KRT6A SYNPO2 INMT ITGA8 LIMD2 ITGA3 PGAM2 ITGAV PSMD1 GNG11 B4GAT1 FXYD2 TMEM207 NNT SPEG OAZ2 MYH9 RBP5 GJB1 PTGER1 ELOVL7 NOSTRIN PRRC2C LIME1 FA2H SERINC2 QPRT DEF6 CLSTN1 HADHA SQLE TPCN1 SERPINF1 NCF1 AHCY RHOBTB1 S100A10 GAS1 RCSD1 RPS17 KIF1C MAGI1 FBP1 SLCO3A1 MYO1B HOXD10 AKR1A1 CD200 SPARCL1 TMPRSS4 MS4A6A HIPK2 RAB29 EYA3 RPL21 GPR183 RPL7A MXRA5 CAVIN2 KLC1 RPSA CTSB TMEM47 TRAM2 HPN ABI3BP RAB17 LIX1L IL10RA MYL12B SLC6A18 RPL18 RASSF1 CPXM2 AIFM1 CTSK DAG1 IMPA2 CSTA GPR34 SLC22A12 SLCO2A1 ANKHD1 CLEC14A PLEKHB2 TMEM38B ATP2A2 FBLN2 HPRT1 DHRS7 SIM1 KLHL42 SYNM SGCE GCGR C1orf198 MCCD1 SLC38A1 ACSM2A HABP2 INPP5D TSPAN5 CPNE2 PABPN1 TXNDC15 CSDC2 PGM5 CCL14 CRIM1 COL12A1 IL17RB UBL3 SLC13A2 TGM2 RPL19 LGI2 TMC8 CHRDL1 CFI MT1A PWWP3A ZNF84 PLXND1 PPFIBP1 MPC1 PODXL SLC37A4 PTER KCNJ16 LTBP4 KCNA5 IFITM2 CR1 PDLIM4 TEAD1 HSPB1 ADA2 COX16 ATP6AP2 CLCNKA PNP TMT1A RDH10 EHBP1L1 FGFR3 TMEM37 A2M ARHGEF6 ITGA5 GNAI2 GULP1 HSPB7 COL9A2 MAF ECHDC3 NCOR1 IKZF1 HSPA5 ACP5 CAMK2N1 CELF2 KANK3 NEDD4L METRNL ARHGEF10L LAIR1 PSAT1 EMP1 ACE2 ARHGAP9 FNBP1 KL RNASEK F2R OXCT1 ARHGAP23 HSP90AA1 NQO2 CSNK1A1 CYS1 ARID5A FAM171A1 CARD16 LGALS2 CTSA PTH1R ERLN CTSH SFRP4 RPS15 BIN1 PPIF CDH1 AOC1 COL8A1 CSPG4 CTSV LRRC8A DACT1 BACE2 CLDN5 ANTXR2 SASH1 EGR1 CLDN2 RNF145 ATP6V0D2 GOLGB1 ADM NDRG1 AMACR CD37 HLA-A ATP13A3 GJC1 EVI2B MECOM TSPAN33 TGFB1I1 SPATS2L TMBIM6 SLC26A7 ARHGDIB PAPLN MPP7 PTPRM RAP1B TRAK1 ELF3 TLN1 RASGRP2 SYK CCN4 GPD1L EPHA7 OGN ITGB1 L1CAM SUCLG1 MT-ND4L ADGRE5 SLCO2B1 ARHGAP19 TM4SF1 TXNIP PAWR FAM20C PLK2 ALDH2 EHD3 VAV3 HBEGF MXRA7 IRX2 AEBP1 ALB ACP3 EIF3M TBC1D14 NPY1R TMEM132A SNCA COL14A1 SLC47A2 CD68 LRP2 SLC25A39 FBLN5 TENM2 ACMSD RPL27A TM7SF3 SLC44A1 CTHRC1 BLVRA RERGL BAMBI GALNT11 TCF21 ST14 ABLIM1 HLA-DRA HSP90B1 SPTAN1 PALLD NDUFB5 S100A8 RPL35A SPOCK2 MRPS7 PPP1R3C CCND2 NHERF1 ECI1 AGPAT3 MT-CYB PIGQ JCAD CRYAB SPINK1 MYL12A RUNX1T1 TCIM IRF8 CWH43 PDZK1IP1 ENPEP TNS2 PTGER4 DCTN2 PROC NRIP2 CLDN8 PCDH1 MMRN2 SAE1 RGL1 TINAGL1 S100A9 AFAP1L2 CORO1A HCLS1 TPST2 EDN1 LDHB JPH2 FNDC3B MAGT1 ELN HLA-DMB SLC22A6 TMEM176A CSF1R ITM2B HSD11B2 APLN UBA2 KCNMA1 ATF4 STAB1 SLPI RPL18A ERMP1 SLC1A3 RAMP1 PTGDS PLPP3 BHMT TMX4 HOXB6 LMOD1 SLAMF7 DHRS3 CDC14A ANPEP MT-ND3 KIFC3 RHEX C1orf162 ABLIM2 TACC1 SULT1C2 GPT SLIT2 NFASC CCDC85B HPGD PDGFC EMID1 CCBE1 EHHADH MUC15 ITGA6 PAQR5 NPDC1 MEST ECHS1 LPAR6 CLNK GPX8 MLLT1 ABCC3 TUBB2B CXCL1 MT-ND2 DBNDD2 TNFSF10 PID1 AGTR1 NFKBIA LAMC1 HOGA1 ARHGAP8 HLA-DMA DDIT4 MZB1 EPAS1 SLC25A37 PIGK SLC19A3 EGFL7 NAV2 BAIAP2L2 BDH2 AK4 RERG PCOLCE2 LGI4 ATP10A ENDOD1 TENT5A ACAT1 SERPINA3 CNDP2 PSMB9 COX8A ALPK2 RAPGEF3 FAT1 NR2F1 PAX2 LTB CD2 SFXN2 CNN3 PCOLCE NUAK2 CCL5 ST3GAL6 LPAR1 SAMHD1 VDR LOC107983987 KCTD12 FABP4 AXL JAG1 SLC6A8 FERMT2 SYTL2 TSPAN1 LST1 RAB3B BASP1 FAM151A RIMKLB ITGA11 MYH11 LGALS1 ADCY5 TIMP3 SBSPON ELK3 CD163 C19orf33 EMP3 CCL2 PFN2 TTYH3 PI3 CCL19 DLD FARP1 PDGFRA GGT5 PEPD CLEC2B POU2AF1 FCGR2A DDR1 TMEM200C PIK3CB SLC12A3 STAT1 COL4A2 ERBB4 RPL13A SH3BP4 KRT6B SLC5A2 VEGFD SORL1 RARRES2 CHP1 LCP2 AZGP1 LY96 CX3CL1 TRPV4 EVI2A HOXD9 PLAT COL4A5 SLC66A3 S100A16 PAPPA2 AKAP12 CLIP4 MS4A4A NEDD9 ALDH4A1 MYO1E CXCL14 LAMA4 GNPNAT1 GPRC5B SRGN BHMT2 GSTA1 EFHD1 LLGL2 DMRT2 ISOC2 NOP53 SEMA5A CTSD F11R GPX3 NCCRP1 SPINT1 HEY2 LSP1 MGP ITGA1 NUPR2 CNTN1 RBPMS NSG1 RRAD AQP2 NPHS2 ENG FTL GATA2 HAO2 REN UMOD BDKRB2 CLIC4 C16orf89 TMEM98 CDC42EP3 COTL1 CLEC3B ATP5F1B RASSF4 SEMA3G SGPP2 OLFML2B SHROOM3 FAM3B GM2A ZEB2 NEU1 MAP3K20 C3 HAVCR2 MXRA8 MIF TANC1 RPS28 C3AR1 IFNGR1 SLC45A1 MMP7 SLC4A11 ZFP36L2 CYCS SRSF11 RBMS1 ARHGEF1 MSRB1 KCNJ1 TNFRSF1B ATP8B2 SOD2 MEF2C CACNA1H GOT2 SPP1 SLC52A3 PMP22 TWSG1 COX7C QPCT SDC2 MIOX TBC1D16 ACADS MAML2 LGMN FZD1 EFNB2 BTG3 MGST1 FOXS1 ACKR1 ZNRF3 TMEM106C SLC67A1 TMEM150C RPS21 PLAU ST6GAL1 RPS3 KIF5B TUBA1B PDZD4 ACSL4 NXN BBOX1 SH3GLB2 FAM114A1 PEAR1 FGB UBE2QL1 TGFBR3 HNF4A ICAM2 IGFBP5 UBE2J1 BNIP2 CD44 TMSB10 PTPRQ MT-ND1 FAM43A RAPH1 ITGB5 MS4A7 CITED2 GYPC PFN1 ECEL1 NQO1 SPRR1B IKZF3 KHK ANGPT1 VCL DNAJB9 IL13RA2 PROM2 SLC5A10 PRPS2 SLC39A14 SFN RPL7 SLC29A1 ARPC5 SEZ6L2 ATP8B1 MCAM SIRPA TMSB4X TRPM3 SPOCK1 GAS2 COL4A3 MRGPRF SLC7A2 NKD1 RAPGEF5 ARHGAP1 ARG2 GJB2 LRRC32 SLC17A3 MRC1 TCEAL9 RPS13 FOLR2 CRB2 PPP1R14A SELPLG MUSTN1 PPM1F SLC48A1 SUSD6 USH1C OLFM4 CD302 QKI EMB DCDC2 LAPTM5 INHBA PDZK1 CD74 NFATC4 FOLR1 MGAT5 C1QB PTGR1 SPRY1 ID2 TSC22D1 MXD4 FAHD1 ELF5 COX7B RPS27A MSRA ATP6V1F FXYD1 JUNB FHL1 SLC43A2 COL3A1 HYAL2 PTPRC MYADM DSP TFPI2 ABCC4 PPFIA4 MT-CO2 ABCB1 TSC22D3 BCAR1 TFEC SLC40A1 ALS2CL EVL SLC36A2 MFAP4 COL6A3 AIF1L ILK PLG AMN PLPP1 RALA MGAT1 IFI16 TMEM204 ALDH8A1 AGR2 SLC4A9 TCIRG1 SPTBN1 KCNQ1 ID3 TMEM109 AVPR1A RALBP1 ARHGEF17 TBC1D24 PGF CDH3 SERPING1 ZNF185 UNC5CL ATP11C KCNC4 PTN ACTA2 UGT3A1 RPS25 HGD ANXA4 HLA-DRB1 GPC6 RPL27 AKR1B1 TCF7L1 IL10RB ARFGAP2 KCNK5 PCK2 H3-3B DEFB1 ETFB RGS4 TRIM2 CAV2 DSTN KRT8 PDGFA MINDY1 UAP1 VSIR CDC50B ARRB2 PLSCR1 TNNI1 SCCPDH COL7A1 LTF ALDH6A1 HES4 C1QC CLDN16 FOXD1 NOX4 LTBP2 MARVELD2 STK17B FHL3 TNXB ZBTB46 SPTBN2 ARHGEF3 CDH16 ZFHX3 SEMA3B BMP2 FLT1 RNASE1 RPS27 RPL13 SYNE1 ADAMTS9 TNS1 COL16A1 SLC34A3 NAP1L2 CD34 ADGRG1 MRPL34 FHOD3 GIMAP8 PTGER3 AOPEP ARHGAP29 CDH11 LCP1 SCPEP1 SPNS2 SLC13A3 CLIC5 FAM20B GALNT14 CTSS ADH1C FKBP5 RSPO3 PXDN CASZ1 TIMP2 RXFP1 NKAIN4 PLEKHO1 DPP6 KBTBD11 PLCL1 GK POSTN SLC27A2 SLC60A1 EZR CD52 RFLNB MFSD12 RASL12 PROS1 ARHGEF12 KCNJ10 CD59 SEPTIN2 PLEC RHOB TP53I11 ADH1B FKBP10 UHMK1 CD55 ATP2B4 SHMT1 RPS2 SLC17A5 HLA-E APBB2 GBP2 KIRREL1 NRP2 ARHGAP28 RPL23A STAP1 ABR RAMP2 GMDS DLGAP4 RBM25 SYNPO UTRN TSPAN12 GP1BB TMC4 CD248 VKORC1 ADAMTS19 CXCR4 CFD SCN2A FHL2 UNC93B1 CD9 DEPTOR PALS1 LRRC19 C1R PRKCD UGT2B7 CLEC18B PGRMC1 SERPINE2 TAGLN ACO1 SH3GLB1 CCDC198 WNK1 IRF1 ILDR2 GNB1 EMX2 NT5DC2 DDC NECTIN2 ATP6V1G3 ABAT P4HB SYNJ2 PCK1 LRRC2 PKN1 LOXL1 ITPRID2 PHACTR4 SERPINH1 CD27 RHBG TTC39B ETS2 PLCB1 CLU TFAP2B PVR EEF1A1 ATP1B1 LOX NELL1 DEPP1 MFSD6 NDNF CTTNBP2 SVEP1 DEGS2 FCRL5 SYDE1 SPI1 RPS14 PPARGC1A SLC47A1 DACT3 PMEPA1 FAU SEC11C ERBB3 CRYBG1 PDE5A TCF4 NIBAN1 LGR6 SHISA3 APOL6 TXNDC5 DDN NR3C2 IFFO2 SMARCD3 ARHGEF15 MYOM1 CMBL CAVIN1 PGAP4 SLC9D1 MGLL TSLIG3A FBLIM1 COX6C FGF9 CCN2 AMY2B COL6A2 RPLP0 LIMK2 NDUFA5 LRP1 MARCKS CPAMD8 RPS9 MYO1F HLA-B TNNT2 RCAN2 HEPACAM2 ARHGEF2 TSPAN7 BTG2 SELENOP GRB14 CLDN19 THOC2 PKDCC SLITRK4 EML2 PECAM1 GOT1 HCST FAM24B TRPM7 HLA-C ARRDC4 PTPRO SYCE1L DLC1 CAPS TOP6BL BCAM TTC38 SELENOM H1-0 RAB11FIP3 C1orf116 GJA4 NNMT TFAP2A PPP2CB MAP3K7CL CAV1 RBPMS2 CKB KCTD1 RNF220 MTHFD2 PAX8 LMO7 GIMAP5 MT-ATP6 FGF1 MT3 PRX FXYD5 SYT13 CD3D P3H2 SOST APOE EPB41L2 MAP1LC3A VNN1 SDHA H1-10 JAM3 GNA11 CFB NET1 OR51E1 SCARA3 SCARB2 FOXC2 SGIP1 SBDS LMCD1 ACSS1 OCIAD2 SUSD2 IQGAP2 ARHGAP15 FAM133B CEBPB SMOC2 MRPS6 PDLIM2 EMX1 PROM1 PREX1 PLEKHG2 PRR35 LAMTOR5 IL18 ADCY3 RHCG RGS10 FLNA PCDH17 MAOB NRK ACTN4 SRPX SLC44A4 ALDOB NUCB1 MMP2 FNDC1 IGFBP3 FSCN1 CFH FERMT3 GEM RAC2 FOLR3 ACTN1 RAPGEF4 SLC14A1 GLIPR1 GLIPR2 VMP1 MTURN HPD SLC25A4 TUBA1A ADAM15 MT1G HLA-DPB1 TSPAN2 CIT MT-ATP8 SEMA6D EMP2 ITIH5 ROBO4 MYLIP PTPRD PDGFRB CEL POU3F3 TBXA2R EFEMP1 DDR2 LGALS3 SLC4A1 FTH1 ARHGEF10 SPRR2E SLC8A1 PCP4 DST TSR3 CASR MDK SLC16A5 IFI44 DUSP1 CXCL6 ETS1 MSRB3 THSD7A DUSP9 ERRFI1 COL10A1 GPRC5A IL16 GADD45A SMAD6 S100A6 SLC16A12 DHTKD1 NRP1 CADM4 CYP4F3 KRT16 CADM1 GMFG TSPAN4 POFUT4 AHNAK CRIP2 CXCL12 SERINC3 LEPROT MSI2 TYRO3 KDR KLK1 SH3BP5 PVALB EPS8L2 GABARAPL1 CNN1 TNFRSF14 ID1 MRC2 F13A1 SLC5A3 ATP1A2 RCAN1 RPL3 HLA-DQB1 HRC PRSS8 NPR1 PRKAA2 HADHB KLF7 MPPED2 NID2 FSTL1 ANXA5 RPL32 FOXI1 MAN2B1 MED15 RPS10 FBLN1 AQP1 STXBP1 ZNF44 CD93 CYBB NAP1L1 CNN2 TAP1 CCND1 NME2 ROBO1 HAUS7 MT-CO3 LHX1 UGCG CYSTM1 KIF12 ACOT7 VASN MYL6 TRIM50 GZMA FXYD6 JCHAIN RPL30 WIPF3 MET ADORA1 MSLN PDLIM1 SEPTIN4 COL27A1 PLAC9 MYH10 TMEM184B PAPSS2 DDAH1 CD24 VTCN1 WT1 RPS8 JUP DOCK4 SCTR BICDL1 HEYL THBS1 HLA-DRB5 SUSD4 SSTR1 IRX1 ZFP36L1 PRMT1 ATP6V1C2 HOPX CYBA AMIGO2 ALDH1L1 SOX13 TNC TCN2 GZMK OLFML3 CASKIN2 CASQ2 ERP27 ATP1A1 KLK6 MAN1A1 FCAMR MMP11 AVPR2 VDAC1 ECSCR FRMD1 CLTRN UBC DPP4 FABP1 SCNN1G DNPH1 FCER1G CARHSP1 WIPF1 UACA HMOX1 TXN COX5B ARL6IP1 RTN4 NOTCH2 ADAMTS1 ARL4C NPTX1 KRT14 CISH SALL3 ECE1 SDC4 AQP6 RPL11 ANTXR1 TPSB2 TMEM61 CYBRD1 PLN CNPY4 AOC3 SPARC HLA-DPA1 DPYSL2 CYB5R3 PRELP SLC16A7 CD99 SCUBE3 COL4A1 FAP ACAA2 NHERF2 PIEZO2 SLC22A7 HYOU1 GOLIM4 LTBP1 RASD1 ZFP36 CNPPD1 DUSP15 TJP1 TNFRSF1A NDN PDE1C DAAM2 SPATA13 FGF7 ST6GALNAC6 IL7R GALM SCD5 DPY19L2 MYL9 EPCAM RETREG1 OCLN RCN3 FZD2 DAPK1 COXFA4L2 SERINC5 TPM2 SLC22A5 HOXB9 ADGRA2 SMIM5 MT2A MT1H MFGE8 LYVE1 CDH13 TMEM9B NEGR1 HMX2 SEPTIN7 FUT6 SULF1 SCNN1A ATP6V1A ACTB HEG1 SGK1 CD151 PDE1A SLC34A2 LDB3 HSPB8 RPS12 ANKH ANP32A LBH ANKRD33B CABP1 CTU1 ID4 ENTPD1 JADE1 GLTP TBX2 MEIS2 ACY1 BKGD ITGB8 HIP1R SERPINE1 HGF S100A4 B2M STRA6 CD14 ARHGAP45 GPD1 AGRN CPE PLS3 RPL17 GUCY1B1 SGCB SIM2 ECM1 CBLB VCAN CDH2 AP1S2 WFDC2 NAT8 F5 SLC44A2 WFDC1 PCSK1N DCLK1 CLDN4 NTNG1 GNG12 ZMPSTE24 CD82 INPP5A IL33R BMPR1B NDUFS4 TBC1D9 PDGFD FAM110B HDHD3 PFKM ADAM10 THY1 MBNL1 PSAP PDLIM3 RPLP1 SLC22A2 GIPC2 ATP1B2 AOAH FTCD FKBP1A NBL1 PRAP1 RPS29 MMP14 SERPINF2 NEBL DPEP1 ATP6V0C CKMT2 ARRDC3 SLC9A2 AJUBA MNS1 IVNS1ABP MAVS TBC1D10C CADPS2 DHCR24 PRRX1 AGMAT NMRK2 CD4 TIMP1 RPL10 COX7A1 UCHL1 C12orf57 LARGE1 SRGAP1 MYO1D SCN1B VAMP5 DAB2 AIF1 ACSF2 ASS1 ITGB6 VPS37B PLTP IER5 BGN FCGBP GJA5 MOXD1 CDA ARRDC2 LINGO1 PHTF2 NECAB1 SOX4 TGFB1 KRT17 CLDN1 GJA1 PLD3 TACSTD2 RAMP3 RPL31 CDKN1C HIBCH NOTCH4 VWF MTSS1 MAFB MYRF RPL38 GFRA1 TMEM116 COQ9 ALDH1B1 MDM4 NSMF NRGN SQOR TPT1 UQCR11 RASSF5 CSF1 PIEZO1 SEPTIN11 UGT2A3 PLLP DECR2 GASK1B PYGB VEGFA LZTS2 TRIB2 GRHPR TPPP3 PEA15 SESN1 FLT4 HLA-F ENTPD3 DAPK2 HSPA2 PLCE1 FKBP11 COL18A1 SORBS3 SEMA3F ADGRL4 DSG2 AKR1C3 DNER TMEM213 TMEM45B FABP5 CCDC3 SLC6A13 IDS PLA2G4F COBLL1 MAPRE2 CFAP20 SHISA2 CAPN2 DPYS FREM1 NRCAM KRT7 RPL36 EFHD2 EMILIN1 SLC12A1 TYMP MYO1C RNPC3 GSTP1 LHFPL6 WTIP EDNRB CP LY6E KCNJ15 CD48 CES2 FAXDC2 MT1X TMEM176B EFNA5 CA4 PDLIM7 CLCN5 TPM1 MME GLP1R LPL MEF2D NPHS1 CSRP2 TUBB ECRG4 TNS3 RIDA RPS6 RGS2 SEL1L ATP6V1D RASSF7 F3 TRIM6 SCNN1B ACLY NTN4 KLF10 FABP3 SRGAP2C KRTDAP RPL37 SLC60A2 RRAGD JAML AGT PTPRB RPL28 IGFBP6 ZDHHC6 RBFOX2 CUBN LGALS8 MT1F RPL34 SMIM22 RNASE6 ESRRG C1orf21 GALNT10 CCDC80 TBX3 FECH ALDH1A1 NAB1 PFKFB3 STING1 CSRP1 DUSP23 PXK FRAS1 MATN2 ABTB1 RACGAP1 SERPINB9 RHOG ZYX SLC34A1 LGALS3BP IL2RG HCFC1R1 RBP1 TINAG PPP1R12B ALDH3A2 ISG20 ZSWIM6 SLC26A4 DPYSL3 MAN2B2 FEZ2 ARMC7 GLRX CYP1B1 MYO6 SLC16A9 MOB1B CALHM5 PPP1R18 C7 NTRK2 LCN2 HERPUD1 AQP3 TMEM101 KLHL3 ANXA6 TMEM130 IFI6 SRL HOXB8 B4GALNT3 IL6ST IL32 ALCAM EVA1B STX3 MICAL2 IGFBP7 ACTG1 LUC7L3 SMAP2 TRPM6 MCL1 RCN1 TRAM1 CA12 ACY3 IDH2 CALHM6 BSND EFNB1 RIPOR1 KCTD15 MMP24OS SLC6A19 LMO2 UGT8 HRG RPL35 SMARCE1 TMPRSS2 HLA-DQA1 HIGD2A BST2 ACAP1 KLF2 S100A2 CDC50A RBM47 PTBP3 MPEG1 ASAP2 NIT2 HTRA1 NES FAM193B DNASE1 CLIP3 STEAP4 CD276 RPL37A TAPBP SORT1 TPMT ATP6V1H BMP1 SCIN SNX10 CMTM4 EMCN PARD6G SLC7A9 CLDN7 GSTM3 OPTN GLYATL1 CD81 ANXA2 ENPP2 GIMAP6 SLC3A1 NDUFA10 SLC39A5 PAFAH1B1 MAGI2 FAM107B C1QA SYNE2 PHLDB1 SLC5A12 PDE7A PHYHIP CD79A MIB1 JAK3 SULF2 ARHGAP18 RPS18 TSPAN8 LMNA GLYAT SOD3 NDUFA7 SNTB1 QDPR MT-ND5 CRIP1 SC5D DMKN MYCT1 SDC3 COL5A1 UCP2 DAO LAMA5 CLDN3 TENT5C SLC16A4 FXYD4 CCL21 ANKRD12 COA3 RNASET2 KLRB1 C1QTNF1 PRR15 PTP4A3 ADGRF5 ENO1 VGLL4 NRARP TMEM72 DACH1 GBP4 KLHL13 S1PR3 EEF1G RELL1 GATA3 DERL3 CNNM2 RFTN1 MT1M PLCG2 ITGB2 SGCA VCAM1 SRGAP2 TMEM178A LRP10 EXOSC7 CERS6 FSTL3 CALU SUN2 HS6ST2 IL33 SLC22A11 AMFR ANK2 PARM1 GATM GPC1 TNFRSF12A IGFBP2 GAA LRRN2 BAIAP2 XPNPEP2 FOXC1 ATP6V1E1 AGXT2 IFITM3 TMTC1 LYZ COL4A4 RNF166 CYP4A11 ACAA1 IFI27 COX4I2 WASL ARHGAP4 PTPN13 NDUFA8 FMOD NFE2L3 PPP2R5A KRT19 ZNF503 SORD PDE4DIP SLC13A1 CRHBP SLC4A4 INPP5J TGFBR2 ASPNAT CST3 CALM2 ISYNA1 RAP1GAP PARVA FAM184A ST6GALNAC3 CRABP1 CALB1 CDK9 DGLUCY PDLIM5 HYAL1 MT-ND4 GNAS ATP6V1B1 NTRK3 LAPTM4A SERPINI1 WNK4 SLC38A2 RALYL RPL36A RPLP2 FYN GAS6 ISLR EBF1 IL1R1 TST MAOA CALCRL FOXD2 NLRP1 SLC27A3 SNAI2 RRAS GCNT4 NKG7 FKBP9 PRODH2 SDC1 ANKRD9 HNRNPA3 SLC25A29 RHOBTB3 ITM2C INF2 PPP1R1A IGFBP4 VWA1 SERPINA5 CHDH AKR1C1 ARAP3 EGF PTPN14 FMO1 SPON2 MT-CO1 ZDHHC3 CCN1 GPC4 PLOD2 ARHGEF25 SLK EFEMP2 COL1A1 TAX1BP3 GSN NOTCH3 GDA SLC7A8 MAP2 PLA2R1 CALR EPB41L5 ABCC6 ITGA7 LAMB2 GLS KLK7 TIE1 NAPSA PC RGS5 PAM TEK TUSC3 KITLG ARF6 FAM89A PTBP1 SMIM24 ABHD2 TGFBI CLDN10 PLA1A RACK1 RASGRP3 ESYT1 CADM3 FGFR1 PKP4 C12orf75 CYFIP2 STC1 NXPH2 LDB2 EHD2 ATP2A3 DYSF CPT1A MLXIP ATP6V0B
